Source: Rummagene, which extracts columns of genes from supplementary tables. Genes are given as human symbols even where the study used another organism, and not in the table's order.

Genes (61): REL, B4GALT6, BRCA2, P2RY11, UVRAG, DKK1, ZNF875, CBL, DNA2, ZNF791, CHMP4C, ALG6, CDK14, PDGFC, ZNF431, FZD4, CLTCL1, ITCH, FKTN, RPS6KA5, PALB2, BOC, CARNMT1, LPCAT2, LPAR1, ALDH1A3, PPP1R3D, EEA1, ATXN3, FOXO1, ETS1, GPCPD1, GLI2, ARFGEF1, FZD3, TDG, ZNF761, CHRM4, CYP24A1, ITPR2, ZNF557, RNF125, GALNT4, SEPSECS, BIVM-ERCC5, PPP2R3A, LTBP1, GDPD1, TAOK3, ENPP1, LMO7, PRKCA, POGLUT1, FGF2, C1GALT1, FKRP, SCO2, B3GALNT1, SPRY2, SOAT1, SPDYC
Column: 12935_2023_2973_MOESM2_ESM.xlsx-Sheet1-Gene_ID; 12935_2023_2973_MOESM2_ESM.xlsx-Sheet1-Gene_name
Caption: including FZD3, DKK1, PRKCA and FZD4, which was validated by qPCR assay (Additional file **2**)  Additional file 2: Table S3. Differentially expressed genes of HCT116 cells treated with vehicle and 5mM MMA for 10 days

Paper: PMC10320877
